Paper: PMC5951856 (part 6 of 6)
Source: Rummagene, which extracts columns of genes from supplementary tables. Genes are given as human symbols even where the study used another organism, and not in the table's order.

Column: 41467_2018_4008_MOESM3_ESM.xlsx-24-Gene
Caption: characterize SeC, we performed whole-exome sequencing and selected transcriptome analysis on a cohort of 3**2**  Supplementary Dataset 2
Genes (1569): A2M, AASDH, ABCA1, ABCA10, ABCA4, ABCA7, ABCB6, ABCC1, ABCC10, ABCC2, ABCC5, ABCG8, ABHD17A, ABHD18, ABTB3, ACACB, ACOXL, ACP3, ACSS2, ACTRT2, ADAD2, ADAM18, ADAM21, ADAM22, ADAM28, ADAMTS13, ADAMTS17, ADAMTS20, ADAT3, ADGB, ADGRA3, ADGRB3, ADGRG6, ADGRL2, ADIPOQ, ADNP, ADRA1A, AFAP1L1, AFDN, AFF3, AGA, AGAP1, AGBL3, AGL, AGMO, AGO3, AGR2, AGXT2, AHCTF1, AHDC1, AHI1, AHNAK2, AHSA1, AIFM1, AK9, AKAP11, AKAP8L, AKR1E2, AKT1, ALAS2, ALDH1A1, ALKBH1, ALLC, ALMS1, ALOX12, ALOX12B, ALPP, ALS2, AMACR, AMPD3, ANGEL1, ANK2, ANKAR, ANKMY1, ANKRD13A, ANKRD26, ANKRD30A, ANKRD30B, ANKRD31, ANKRD34A, ANKRD39, ANKRD55, ANKRD6, ANKS1A, ANO4, ANO7, ANXA3, AOPEP, AP1B1, AP4E1, APH1B, APOBEC3A_B, APP, ARF4, ARFGEF1, ARG1, ARHGAP20, ARHGAP44, ARHGEF1, ARHGEF11, ARHGEF15, ARID1B, ARID2, ARID4A, ARID5A, ARMC2, ARMC5, ARMH3, ARPC4-TTLL3, ARPIN-AP3S2, ARRB1, ARSA, ARSB, ARSG, ASB12, ASIC4, ASRGL1, ASTN2, ASXL1, ATAD2, ATG2A, ATM, ATP10B, ATP13A2, ATP1A2, ATP2A1, ATP2A3, ATP2B4, ATP6V0A1, ATP6V0A4, ATP8A1, ATP8B2, ATR, ATXN10, ATXN7L1, AVEN, BABAM2, BAG3, BARX2, BAZ2B, BBS1, BBS2, BCHE, BCKDHB, BCL2, BCL2L14, BCL6, BDH1, BEX4, BICC1, BIN1, BLTP3A, BMAL2, BMP1, BMP10, BMPR2, BNIP1, BPHL, BPIFA3, BPIFB1, BRD1, BRD9, BRF1, BRINP1, BRMS1L, BSPRY, BUB1, C1orf159, C5orf24, C5orf47, C6, C6orf132, C7orf57, C8B, C9orf43, CAB39L, CABYR, CACNA1A, CACNA1B, CACNA1E, CACNA1I, CACNA2D1, CAD, CADM3, CALCR, CALD1, CAMK2D, CAMSAP1, CAMTA1, CAND2, CAP2, CAPNS1, CARD14, CARMIL3, CASC3, CATSPERT, CC2D1A, CCBE1, CCDC116, CCDC141, CCDC144A, CCDC157, CCDC178, CCDC191, CCDC28A, CCDC57, CCDC60, CCDC71, CCDC88B, CCM2L, CCN5, CD163, CD2AP, CD4, CD6, CD8A, CDC14B, CDC42BPG, CDCP2, CDH10, CDH22, CDH23, CDH6, CDH9, CDK10, CDK11B, CDK15, CDK5RAP2, CDK5RAP3, CDKL5, CELA2B, CELF1, CENPE, CENPF, CENPS-CORT, CEP104, CEP164, CEP250, CEP290, CEP295, CEP350, CEP41, CEP57L1, CEP72, CER1, CERKL, CERS6, CES2, CETP, CFAP298, CFAP410, CFAP46, CFAP65, CFHR3, CGN, CGNL1, CHAT, CHCHD2, CHCHD3, CHD3, CHD5, CHPF, CHRNA1, CHRNA4, CHRNB1, CHST3, CHTF18, CIB1, CIITA, CISD1, CIT, CKAP2L, CKMT1A, CLBA1, CLCA1, CLEC17A, CLEC18B, CLEC9A, CLHC1, CLINT1, CLIP4, CLPSL2, CLSTN2, CMYA5, CNN2, CNTN1, CNTNAP5, CNTROB, COG5, COL13A1, COL15A1, COL18A1, COL19A1, COL20A1, COL21A1, COL26A1, COL3A1, COL4A1, COL4A4, COL5A1, COL5A2, COL5A3, COL6A2, COL6A6, COL9A3, COLEC12, COPS3, COX10, CPA2, CPA6, CPAMD8, CPNE3, CPNE8, CPQ, CPXM2, CRACR2B, CRB2, CREBBP, CRIM1, CSF1R, CSGALNACT1, CSK, CSMD1, CSMD2, CSMD3, CSPP1, CSTPP1, CTNNA1, CTNNA2, CTNNA3, CTNNB1, CTNND2, CTSE, CTSS, CUEDC1, CUX2, CWC22, CXADR, CXCL14, CYP26C1, CYP2D6, CYP3A5, CYP4B1, CYP4F12, DAO, DAPK2, DBT, DCBLD1, DCDC2C, DCLK1, DCST1, DCSTAMP, DCTN1, DDX21, DDX4, DDX43, DDX51, DDX52, DELE1, DENND2D, DGKA, DGKB, DGKZ, DHX33, DHX37, DHX57, DHX58, DHX9, DISC1, DISP2, DISP3, DIXDC1, DLG1, DLGAP4, DLK2, DMD, DMRT2, DMXL2, DNAAF8, DNAH1, DNAH14, DNAH2, DNAH6, DNAH7, DNAH9, DNAI3, DNAJB2, DNAL4, DNASE1, DNMT1, DNPEP, DNTT, DOCK1, DOCK10, DOCK2, DOCK7, DOK2, DOK3, DOK7, DPP10, DPP6, DPYD, DRC1, DRC4, DRC8, DRICH1, DRP2, DST, DTNB, DUSP22, DYNC1H1, DYNC1I1, DYNC2LI1, DYNLT2B, DYRK1A, E2F5, E2F7, EEFSEC, EFCAB14, EFCAB5, EFCAB6, EFCC1, EFHC1, EGFL6, EHD1, EIF2AK2, EIPR1, ELAC2, ELK3, ELMOD1, ELOVL3, ELP6, EMC3, EMILIN3, EML5, EMX1, ENO3, ENPP2, ENPP3, ENPP5, ENTPD5, ENTREP1, EPHA1, EPHA5, EPHB1, EPHB6, EPM2A, EPN2, EPOR, ERC1, ERCC3, ERICH2, ERICH6B, ERMAP, ERMARD, ERN2, ESPNL, ESS2, ETV6, EVC, EVC2, EXOC4, EXOSC9, EXPH5, EYA2, EYA4, EZR, FAAP20, FADS6, FAM114A2, FAM135B, FAM161A, FAM167B, FAM171A1, FAM178B, FAM221A, FAM3C, FAM90A1, FANCC, FASN, FAT2, FATE1, FBN1, FBN2, FBN3, FBXL19, FBXO3, FBXO38, FBXW4, FCAR, FCGBP, FCHSD2, FCMR, FCN1, FER1L5, FERMT2, FFAR4, FGD4, FGD5, FGF10, FGF17, FGF23, FIG4, FIRRM, FIS1, FLNA, FLNB, FLT3, FMN2, FN1, FNBP1, FNIP2, FOLH1, FOXK2, FOXN4, FOXP4, FPGT, FPGT-TNNI3K, FRA10AC1, FRK, FRMD7, FRY, FSCN2, FSHR, FSIP2, FYTTD1, GABRB3, GAGE12J, GAL3ST3, GALNT11, GALNT18, GALNT8, GARIN3, GARIN5B, GARNL3, GATA5, GBP1, GCG, GFPT1, GFRA1, GFY, GIGYF1, GIT2, GJA3, GJB7, GJC2, GLB1L2, GLB1L3, GLI1, GLYR1, GNLY, GOLGA1, GOLGA3, GOLGA6L10, GOLGA6L2, GOLGA8N, GOLM1, GP1BA, GPATCH4, GPBP1, GPR35, GPRC5A, GPT2, GRB14, GREB1, GRHL1, GRHL2, GRIK4, GRIN2A, GRIN2B, GRIN3A, GRIP1, GRIPAP1, GRK3, GRK4, GRK6, GRK7, GRM2, GRM7, GRPR, GSTM4, GTF3C1, GTF3C2, GTF3C3, GTPBP2, GUCY1A1, GUCY2D, GUCY2F, H1-7, H2AZ2, HAS1, HAS3, HASPIN, HAT1, HCAR1, HCLS1, HCN1, HDAC5, HECTD1, HECTD4, HERC3, HHAT, HHIPL1, HHLA1, HIC2, HIF1AN, HILPDA, HIPK1, HIPK2, HJURP, HLA-DQB1, HMCN2, HNRNPK, HNRNPL, HNRNPM, HNRNPU, HNRNPUL2, HPN, HPRT1, HPSE2, HPX, HROB, HSD11B1, HSPA9, HTR3B, HTT, IARS1, IARS2, ICA1, ICOSLG, IDE, IFT140, IFT22, IFT52, IGDCC4, IGF2BP1, IGFBP7, IGSF3, IL10RA, IL31RA, IMMP2L, IMPA2, INCA1, INHBA, INO80, INSYN2A, INTS1, INVS, IP6K2, IPO7, IQGAP2, IQSEC1, IQSEC3, IRAG1, IRX1, ISX, ITFG1, ITGA10, ITGA2, ITGA5, ITIH5, ITPR2, ITPR3, ITSN2, IZUMO3, JMJD1C, KAT8, KATNAL1, KCNE4, KCNH5, KCNIP1, KCNK18, KCNK4, KCNMA1, KCNV1, KDM3B, KDM4A, KDM4B, KDM4C, KEL, KIAA1328, KIAA1549, KIAA1614, KIAA2012, KIF11, KIF12, KIF16B, KIF1C, KIF21A, KIF26B, KIF2C, KIF4A, KIF5A, KIRREL1, KIT, KLC2, KLF6, KLHDC9, KLHL3, KLHL4, KLHL6, KLK10, KLK2, KLRF1, KMT2E, KNDC1, KNTC1, KREMEN1, KRIT1, KRT5, KRT6A, KRT75, KRT77, KRT85, KRTAP10-4, KRTAP5-1, KRTAP5-3, KSR1, LAMA2, LAMA4, LAMB2, LARGE1, LAT, LCOR, LCP2, LCTL, LDLRAD3, LHCGR, LILRA1, LILRB3, LIMCH1, LIME1, LIMK2, LINGO1, LINGO3, LINS1, LLGL1, LMBR1L, LMTK2, LOC728392, LOXHD1, LOXL4, LPA, LPCAT3, LPGAT1, LRCH3, LRFN3, LRP1B, LRR1, LRRC42, LRRC43, LRRC46, LRRC8C, LRRK1, LRRK2, LRRTM1, LRRTM4, LRTM3, LTA4H, LTBP1, LYST, LYVE1, MACROD2, MADCAM1, MAGI2, MAGI3, MALRD1, MAMDC2, MAP10, MAP1B, MAP2K1, MAP2K3, MAP3K14, MAP3K4, MAPK9, MAPKBP1, MAPRE2, MATN4, MATR3, MBD6, MBP, MC4R, MCF2, MCF2L2, MCM6, MCRS1, MDGA2, MDN1, MED12L, MED25, MEGF6, MEIOB, MIA3, MICAL3, MICALL2, MIER1, MIGA2, MINAR1, MINDY1, MINDY4, MKLN1, MMD2, MMP10, MMP19, MNX1, MON1A, MOSMO, MOXD1, MPHOSPH9, MPND, MPP4, MRGPRE, MROH2B, MRPL20, MS4A5, MSH2, MTA2, MTMR10, MTR, MUC1, MUC16, MUC19, MUC3A, MUC7, MUSK, MX1, MYBPC1, MYCBP2, MYH1, MYH11, MYH2, MYH4, MYH7, MYH9, MYO15A, MYO16, MYO18B, MYO19, MYO1H, MYO5B, MYO7A, MYOF, MYOM1, NAA35, NAAA, NAALADL1, NARF, NAV2, NBAS, NBEA, NBPF1, NBPF20, NCAN, NCAPG2, NCKAP5, NCOA1, NCOA4, NCOR1, NCOR2, NDC80, NDE1, NDRG2, NDUFA6, NDUFB10, NDUFB8, NDUFS1, NEB, NECAP1, NEDD4, NEK6, NES, NETO1, NEUROD6, NEXN, NFATC2, NFATC2IP, NFYA, NHSL3, NIN, NIPBL, NKAIN3, NLE1, NLK, NLRP10, NLRP5, NME4, NMUR2, NOP2, NOS1, NPAT, NPC2, NPHP4, NPHS1, NRDC, NRDE2, NRP2, NSD2, NSMAF, NSMF, NSUN4, NT5M, NTAN1, NTRK2, NUAK1, NUCB1, NUCLEOLIN, NUDT16, NUP133, NUP153, NUP188, NUP210, NUP58, NVL, NXF1, NXN, OAS2, OBSCN, OCSTAMP, ODC1, ODF2L, OFD1, OGDHL, OIT3, OLFM1, OLR1, OOEP, OPA1, OR10X1, OR13C4, OR1L3, OR2B6, OR2L13, OR2L8, OR2M4, OR4A15, OR4D9, OR4Q3, OR4S2, OR5B2, OR5L1, OR5M3, OR7C2, OR8D1, OR8H2, OR8I2, ORC4, ORC5, OSBPL6, OSMR, OTOF, OTOGL, OTOP1, OTOP3, OTUD7A, OVCH2, OXR1, P4HTM, PABIR2, PACS1, PACS2, PACSIN2, PAK4, PAK5, PALLD, PAPPA, PARL, PARP2, PARPBP, PBXIP1, PC, PCCA, PCDH15, PCDH7, PCDHA1, PCDHAC2, PCDHB12, PCDHB15, PCDHGA12, PCGF5, PCID2, PCK2, PCLO, PCNX3, PCP2, PCSK4, PCSK6, PCSK7, PDE10A, PDE2A, PDE4A, PDE4B, PDE6B, PDE7A, PDE9A, PDIA6, PDPR, PDS5B, PDXDC1, PFKFB1, PGAP1, PHACTR3, PHF20L1, PHF23, PHKB, PHLDB1, PHTF1, PI4K2A, PICK1, PIEZO2, PIGT, PIK3C2B, PIKFYVE, PIMREG, PIP5KL1, PITPNM2, PIWIL2, PKD1, PKHD1L1, PKIA, PLA2G1B, PLA2G4A, PLA2R1, PLCD4, PLEKHH2, PLEKHS1, PLG, PLK3, PLTP, PLVAP, PLXNB1, PLXNB2, PMVK, PNISR, PNPLA5, POLE, POLR1B, POLR2D, POLR2J, POLR2J2, POMGNT1, POMT2, POPDC2, POTEC, PPARG, PPFIA2, PPFIBP2, PPM1J, PPP1R13L, PPP1R1A, PPP1R1C, PPP1R42, PPP1R8, PPP2R2A, PRDM5, PRKD1, PRKDC, PRM1, PRMT2IP, PROC, PRODH2, PROX2, PRPF3, PRPF39, PRR12, PRR14, PRRC1, PRRC2C, PRSS22, PRSS33, PRSS37, PRSS54, PRUNE2, PRX, PSMA8, PSRC1, PTCD3, PTCH1, PTDSS1, PTGFRN, PTK2, PTPA, PTPN18, PTPRB, PTPRC, PTPRD, PTPRF, PTPRM, PTPRT, PXDNL, PXMP2, PZP, R3HDM1, RAB12, RAB27A, RAB3GAP1, RABGAP1L, RABL6, RAC2, RAD17, RAD51AP1, RALGAPB, RANBP2, RAPH1, RASGRF1, RASSF4, RASSF5, RAX, RBAK, RBBP4, RBBP6, RBFOX1, RBL1, RBM19, RBM4, RBM5, RBM6, RBPMS, RCHY1, REG1B, RELN, RETREG2, REV3L, REXO1, RFX3, RFX5, RFX6, RGL4, RGS12, RGS6, RGS7BP, RHCE, RHEX, RHOT2, RICTOR, RIF1, RIMBP2, RIN2, RIPK3, RMND5B, RNF14, RNF145, RNF157, RNF17, RNF213, RNF40, RNFT2, RNLS, ROBO1, ROR2, ROS1, RPAP1, RPE65, RPH3AL, RPL15, RPRD2, RPS10-NUDT3, RPS15, RPS6KA2, RPS6KB1, RPUSD2, RRAD, RREB1, RRP7A, RSPO2, RSPO3, RSPO4, RTN3, RTTN, RUFY4, RUNX1T1, RWDD1, RWDD2B, RXRA, RYR3, S100A8, SACK1G, SAP130, SART3, SCEL, SCGB2A2, SCN2A, SCN3A, SCN7A, SCN9A, SCUBE2, SDF2, SDHC, SDS, SEC23A, SEC23IP, SEC24B, SECISBP2L, SEL1L3, SEMA3C, SEMA3D, SEMA3G, SEMA4B, SEPTIN12, SEPTIN3, SERPINA11, SERPINA12, SERPING1, SETX, SEZ6L2, SF3B1, SGCD, SGF29, SGPL1, SH3BGR, SH3PXD2A, SH3PXD2B, SH3TC2, SHANK1, SHOC1, SHROOM3, SIGLEC12, SIGLEC5, SIGLEC9, SIK1, SIM1, SIPA1L1, SIPA1L2, SLC12A1, SLC12A7, SLC13A1, SLC13A3, SLC15A5, SLC17A9, SLC19A1, SLC1A1, SLC1A6, SLC22A10, SLC22A16, SLC22A17, SLC22A8, SLC24A2, SLC26A5, SLC2A12, SLC2A4RG, SLC30A3, SLC30A4, SLC30A8, SLC32A1, SLC35F2, SLC38A1, SLC39A9, SLC41A3, SLC43A1, SLC45A4, SLC4A11, SLC4A3, SLC50A1, SLC5A12, SLC5A3, SLC5A8, SLC6A1, SLC6A12, SLC8B1, SLC9A6, SLC9C1, SLCO1B1, SLFN12, SLIT1, SLIT3, SLTM, SLX1A, SMAD3, SMARCA4, SMARCAL1, SMC1B, SMC2, SMG1, SMG6, SNTB1, SNTG1, SNW1, SNX10, SORBS1, SORBS2, SORCS3, SOSTDC1, SOX7, SP9, SPAG5, SPATA22, SPATA31D1, SPATA31H1, SPEG, SPG11, SPHKAP, SPIC, SPIRE2, SPNS1, SPOCK1, SPSB3, SPTA1, SPTBN4, SPTBN5, SPTLC2, SPX, SREBF1, SREBF2, SRPK1, SRRM2, SRRT, SSBP1, ST6GALNAC6, ST8SIA4, STAB2, STAP1, STARD13, STAT4, STIM1, STOX2, STRIP2, STX7, STXBP3, SUGP1, SULF1, SULT1C4, SULT2A1, SUPT3H, SUPT6H, SURF4, SV2C, SWT1, SYCP2, SYMPK, SYNDIG1L, SYNE1, SYNE2, SYNJ1, SYNJ2, SYNM, SYT16, SYTL4, SZT2, TAB2, TAF1A, TANC1, TBC1D24, TBC1D3C, TBC1D3H, TBC1D8, TBC1D9B, TBK1, TBL1XR1, TBX15, TBX5, TCEAL3, TCERG1, TCF4, TCOF1, TCP1, TDRKH, TECR, TEF, TELO2, TENT2, TENT5A, TEP1, TERT, TEX35, TEX9, TFAP2A, TFCP2L1, TFEC, TFRC, TGFBR2, TGM7, THAP9, THOC1, THOC7, THSD7A, THTPA, TIAM1, TIPARP, TJAP1, TJP2, TLE6, TLN2, TM7SF2, TMCO4, TMED2, TMED3, TMEM131, TMEM131L, TMEM132D, TMEM139, TMEM144, TMEM167A, TMEM196, TMEM233, TMEM44, TMEM62, TMEM79, TMOD1, TMPRSS2, TMPRSS6, TNC, TNFAIP3, TNFRSF11A, TNFSF4, TNPO3, TNR, TNRC6B, TOGARAM1, TOM1, TOMM20L, TOP2B, TOP3A, TP53, TP53BP1, TP63, TPTE, TRAF3IP3, TRAF6, TRHDE, TRIM16, TRIM17, TRIM36, TRIM45, TRIM51, TRIM54, TRIM56, TRIM60, TRIM62, TRIP12, TRMT10B, TRPM7, TRPS1, TRPV3, TRPV4, TRRAP, TSC2, TSEN2, TSGA10, TTC3, TTC39C, TTF2, TTN, TUB, TUBGCP3, TUBGCP6, TUSC3, TYR, TYRO3, TYRP1, UBA3, UBASH3A, UBE3C, UBQLN1, UBR4, UBR7, UGGT1, UGT2B4, ULK1, UMPS, UNC13B, UNC13C, UNC5A, UNC5D, UNC80, UPK1B, UQCC1, URB1, UROC1, USH2A, USP19, USP3, USP39, USP40, USP42, USP44, VCX, VIPAS39, VNN1, VPS18, VPS4A, VRK3, VSIG10L, VSIR, VTA1, VWA5B2, VWCE, WASF1, WDFY3, WDR19, WDR27, WDR33, WDR55, WDR62, WDR75, WDR76, WDR90, WRAP73, WRN, WRNIP1, WSCD1, WTAP, WWC1, XPNPEP2, YAP1, YEATS2, ZAN, ZBTB11, ZBTB34, ZBTB49, ZC3H4, ZC3H7A, ZC3H7B, ZDHHC15, ZDHHC4, ZEB2, ZER1, ZFAT, ZFHX4, ZFP91, ZFPL1, ZKSCAN8, ZMYM2, ZMYND15, ZMYND19, ZNF117, ZNF141, ZNF142, ZNF211, ZNF219, ZNF235, ZNF250, ZNF280D, ZNF282, ZNF317, ZNF320, ZNF335, ZNF341, ZNF347, ZNF385B, ZNF385D, ZNF394, ZNF397, ZNF408, ZNF441, ZNF451, ZNF454, ZNF48, ZNF493, ZNF529, ZNF552, ZNF567, ZNF582, ZNF587B, ZNF598, ZNF688, ZNF699, ZNF716, ZNF732, ZNF738, ZNF778, ZNF804A, ZNF813, ZNF844, ZNF845, ZNF98, ZNF99, ZP2, ZSCAN25, ZSCAN29, ZW10

Column: 41467_2018_4008_MOESM3_ESM.xlsx-25-Gene
Caption: characterize SeC, we performed whole-exome sequencing and selected transcriptome analysis on a cohort of 3**2**  Supplementary Dataset 2
Genes (2024): A1BG, A2M, AADAT, ABCA12, ABCA13, ABCA7, ABCA8, ABCA9, ABCB1, ABCB11, ABCB5, ABCB6, ABCC1, ABCC11, ABCC2, ABCC8, ABHD16B, ABI1, ABLIM3, ABR, ACACA, ACAD10, ACAP3, ACD, ACE, ACHE, ACIN1, ACO2, ACOT1, ACOX2, ACSL5, ACSM3, ACSM5, ACSS1, ACTR5, ACTRT2, ADAD1, ADAM19, ADAM33, ADAM8, ADAMTS12, ADAMTS19, ADAMTS2, ADAMTS7, ADAP1, ADARB1, ADCY5, ADCY7, ADCY9, ADD3, ADGB, ADGRB2, ADGRE1, ADGRE3, ADGRF1, ADGRF5, ADGRG2, ADGRG7, ADGRL3, ADGRV1, ADH1A, ADH1B, ADPRH, ADRA1A, ADRB2, AFG3L2, AFMID, AFP, AGAP1, AGAP2, AGAP3, AGMO, AGO1, AGO4, AGTPBP1, AGXT2, AHCYL1, AHCYL2, AHNAK, AHRR, AK1, AK3, AK9, AKAP6, AKAP9, AKT1S1, ALB, ALDH1A1, ALDH1L1, ALOX5, ALPK1, ALPK2, ALPK3, ALPL, ALPP, ALS2CL, ALYREF, AMBN, AMER3, AMFR, AMPH, AMY2B, ANGPTL5, ANGPTL8, ANHX, ANK2, ANKFY1, ANKHD1, ANKIB1, ANKRD30A, ANKRD30B, ANKRD36, ANKRD36C, ANKRD40, ANKS3, ANO3, ANO5, ANO9, ANPEP, ANXA11, ANXA13, AP2A1, AP3B2, AP4E1, AP4M1, AP5B1, APBB2, APEX1, APLP2, APOD, APOE, AQP7, AQR, ARG1, ARGFX, ARHGAP23, ARHGAP33, ARHGAP9, ARHGEF11, ARHGEF28, ARHGEF3, ARHGEF6, ARID1A, ARNT2, ARRB2, ART3, ASB17, ASCC1, ASRGL1, ASS1, ASTN1, ASXL3, ATAD2B, ATAD3A, ATAD3C, ATAD5, ATF7IP2, ATL3, ATOH8, ATP10B, ATP1A2, ATP2A3, ATP2B2, ATP2C2, ATP5MC2, ATP5ME, ATP7B, ATP8A1, ATP8A2, ATP9B, ATPSCKMT, ATRAID, ATRNL1, ATXN7, ATXN7L3, AXDND1, B3GNT9, BAIAP2, BAIAP2L2, BAIAP3, BAZ1B, BAZ2B, BBS2, BBS9, BCAR1, BCAR3, BCAS3, BCAT1, BCAT2, BCL11A, BCL2L11, BCL2L12, BDKRB2, BDP1, BEST3, BICC1, BIRC3, BMX, BPIFA1, BPIFB4, BRD7, BRD8, BRINP3, BROX, BRPF3, BRSK2, BRWD1, BSND, BTN2A1, BTNL8, BUD31, C11orf87, C14orf39, C16orf95, C1QTNF6, C1orf35, C1orf54, C2CD2L, C2orf42, C2orf78, C3, C5AR2, C5orf24, C6orf118, C6orf132, C8orf44-SGK3, C9, CA10, CABLES1, CACHD1, CACNA1A, CACNA1D, CACNA1E, CACNA1F, CACNA1H, CACNA1S, CACNA2D2, CACNA2D3, CACNB2, CACNB3, CACNG3, CADM1, CADM2, CALCR, CALD1, CALM2, CALR, CAMK1D, CAPN15, CAPRIN1, CAPS2, CARNS1, CASD1, CASKIN1, CASP10, CATSPER4, CBFB, CBL, CC2D1A, CCDC144A, CCDC180, CCDC181, CCDC185, CCDC190, CCDC191, CCDC6, CCDC60, CCDC78, CCDC88B, CCDC90B, CCER2, CCNF, CCNL2, CCZ1, CD1C, CD300LG, CD4, CDC25C, CDC34, CDH10, CDH12, CDH13, CDH17, CDH19, CDH22, CDH5, CDHR3, CDHR5, CDIPT, CDK11A, CDK12, CDK16, CDK9, CDKN1A, CDON, CDR2L, CELF4, CELSR1, CELSR3, CEP192, CEP290, CEP43, CEP85L, CEP89, CERS4, CES4A, CFAP206, CFAP251, CFAP263, CFAP45, CFAP46, CFAP53, CFAP70, CFAP74, CFHR3, CFHR5, CFL1, CFP, CFTR, CHD6, CHDH, CHGB, CHRFAM7A, CHRM5, CHRNB3, CHST12, CHST4, CHST9, CHSY1, CHUK, CIDEC, CILP, CILP2, CLASP1, CLCA2, CLCF1, CLCN6, CLDN12, CLDN14, CLDND2, CLEC18A, CLEC2A, CLIP2, CLK1, CLMN, CLNK, CLPP, CLPTM1, CLRN1, CLTC, CLTCL1, CLUH, CMIP, CMPK2, CMYA5, CNBD1, CNGB1, CNGB3, CNOT1, CNOT11, CNOT8, CNTN3, CNTN5, CNTNAP1, COG3, COL11A1, COL12A1, COL17A1, COL19A1, COL1A1, COL1A2, COL22A1, COL27A1, COL4A5, COL4A6, COL5A3, COL6A3, COL6A5, COL7A1, COL8A1, COL9A1, COL9A3, COMMD8, COPS2, COPS6, COQ8B, CORO7-PAM16, COX7A1, CP, CPLX3, CPS1, CR1, CR1L, CRAMP1, CRB1, CREG2, CRLF1, CRMP1, CROCC, CRYL1, CSF3R, CSMD2, CSNK1D, CSPG4, CT47B1, CTBP1, CTNND1, CTSC, CUL3, CUL4B, CUL7, CUL9, CUX1, CUX2, CUZD1, CWC25, CX3CR1, CXCL10, CXCR1, CYP24A1, CYP27B1, CYP2C9, CYP3A5, CYP4A22, CYP4F11, CYP4F2, CYP4F3, CYP8B1, DAAM1, DAB1, DAB2IP, DALRD3, DAPK2, DCAF12L2, DCAF5, DCC, DCHS1, DCPH1, DCST1, DDAH1, DDI1, DDR2, DDX19B, DDX49, DECR2, DEFB116, DENND1A, DENND1B, DENND2C, DENND4C, DENND5B, DENND6A, DEPDC1B, DGKD, DGKG, DGKH, DGLUCY, DHCR24, DHDH, DHRS9, DHTKD1, DHX40, DIAPH3, DIDO1, DIP2A, DIRAS1, DIS3, DIS3L2, DISP3, DLC1, DLG1, DLG5, DMD, DMPK, DMRT2, DMTN, DMWD, DNAAF1, DNAAF10, DNAH1, DNAH12, DNAH2, DNAH3, DNAH5, DNAH6, DNAH7, DNAH9, DNAI3, DNM2, DNM3, DOCK1, DOCK11, DOCK3, DOCK5, DOK7, DORIP1, DOT1L, DPEP3, DPH6, DPP10, DPP4, DPYD, DQX1, DRC5, DROSHA, DSC2, DSCAM, DSCAML1, DSG1, DSG2, DST, DTD2, DTHD1, DTNA, DTX3L, DUSP28, DUSP3, DUT, DVL1, DYNC1H1, DZANK1, DZIP1, E4F1, EBF2, EBNA1BP2, ECPAS, EDIL3, EEF1A2, EEF1AKMT3, EEFSEC, EFCAB5, EFHB, EGFLAM, EHD1, EHD3, EIF2B2, EIF4A1, EIF4A3, EIF4E1B, EIF4G1, EIPR1, ELAPOR1, ELF3, ELMOD1, ELOVL6, EMCN, EMILIN2, EML4, EML5, EML6, ENOSF1, ENOX1, ENPP5, ENPP6, ENTHD1, EOGT, EPAS1, EPB41L3, EPHA10, EPHA3, EPHA6, EPN3, EPPK1, EPS15L1, EPS8L3, ERBB2, ERBB4, ERCC6L2, ERICH3, ERICH6B, ERLIN1, ERN2, ERVV-2, ESPL1, ESPN, ESR2, ESRRG, ESYT1, ETS2, ETV1, EVL, EXD3, EXOC3L4, EYA2, EYS, EZH1, F2, F7, FAAP100, FABP3, FABP5, FABP7, FAF2, FAM107B, FAM171B, FAM184B, FAM24A, FAM47E, FAM81B, FANK1, FARP1, FARSA, FAT3, FAT4, FBH1, FBLN1, FBN1, FBRS, FBRSL1, FBXO27, FBXW10, FBXW5, FCGR1A, FDXACB1, FER1L5, FER1L6, FEV, FEZF2, FGD2, FGD4, FGF14, FGF18, FGL2, FHOD3, FLCN, FLG, FLG2, FLNC, FLOT2, FMN1, FMN2, FMNL3, FMR1NB, FNBP4, FNDC1, FNDC7, FOSL1, FOXG1, FOXJ1, FOXP2, FPGS, FPGT-TNNI3K, FREM1, FRMD5, FRRS1, FRY, FSCB, FSIP2, FXR2, FZD4, FZR1, G3BP2, GAB3, GABRA2, GABRA3, GABRB1, GABRG1, GAK, GAL3ST3, GALNS, GALNT1, GALNT10, GALNT14, GALNT17, GARIN5A, GARRE1, GART, GAS2L1, GAS7, GATA2, GBP2, GCC2, GCK, GCLM, GCN1, GDF6, GDI1, GEN1, GFPT2, GGT6, GGT7, GGTLC1, GGTLC2, GIGYF1, GIMAP2, GIMAP7, GJB6, GLB1, GLRA3, GLS, GNB2, GNB3, GOLGA3, GOLGA5, GOLGA6A, GOLGA6L22, GOLGA8M, GOT2, GPALPP1, GPHN, GPR132, GPR142, GPR148, GPR158, GPR162, GPR19, GPR20, GPR25, GPRC6A, GRAMD1A, GRHL2, GRID1, GRID2, GRIK2, GRIN2A, GRIN2B, GRIN2C, GRK1, GRM6, GRM7, GRM8, GSDMD, GSR, GSTM4, GSTO2, GTF2F1, GTF2I, GTF2IRD2B, GTSE1, GUCY2F, GYS1, GYS2, H1-4, H1-7, H3C1, H3C10, H6PD, HACL1, HAL, HAP1, HCAR1, HCAR2, HCAR3, HDX, HECTD3, HECTD4, HECW1, HELZ2, HERC4, HFE, HHIPL2, HIC1, HINFP, HIP1R, HIVEP2, HLCS, HM13, HMCN1, HMCN2, HMGB2, HNRNPA0, HNRNPDL, HOGA1, HOPX, HOXC10, HPCAL1, HPS5, HPSE2, HRC, HRH1, HROB, HS3ST4, HS6ST3, HSD11B2, HSP90AB1, HSPA12A, HSPBAP1, HSPG2, HTR1B, HYDIN, IARS2, IBSP, ICAM1, IDH2, IFIT1, IFNGR2, IFT57, IGF2R, IGFALS, IGFBP7, IGFN1, IGSF3, IGSF9B, IKZF2, IL12B, IL17C, IL1RAPL1, IL27RA, IL3, IL5RA, IL7, ILF3, ING5, INMT, INPP5D, INSM2, INSR, INTS1, IP6K1, IQCE, IQCK, IQGAP2, IRF4, IRF6, IRX4, ISM2, ITGA3, ITIH5, ITPR3, ITSN2, IVL, JADE2, JSRP1, KALRN, KANK2, KBTBD8, KCNB1, KCNE2, KCNH1, KCNH3, KCNH4, KCNJ3, KCNJ4, KCNK10, KCNK7, KCNN1, KCNN2, KCNQ3, KCNT2, KCNU1, KCTD20, KDM3A, KDM3B, KDM4B, KDM4C, KDM8, KHDRBS1, KHDRBS2, KHDRBS3, KIAA0232, KIAA0586, KIAA1328, KIAA1549, KIAA1549L, KIDINS220, KIF13A, KIF16B, KIF1A, KIF1B, KIF1C, KIF21A, KIF21B, KIF23, KIF7, KIFC2, KIFC3, KIRREL2, KLC1, KLF7, KLHL11, KLHL12, KLHL34, KLHL35, KLK6, KLRB1, KMT2B, KMT2C, KMT2D, KNDC1, KNOP1, KPTN, KRABD3, KRT12, KRT18, KRT6A, KRT78, KRTAP13-2, KRTAP26-1, KRTAP4-3, KRTAP5-4, KRTCAP3, KSR1, L1CAM, L3MBTL4, LAMA2, LAMB2, LAMC3, LCA5, LCORL, LCT, LDB3, LDHB, LDHD, LENG8, LEPR, LETM1, LGALS12, LHFPL6, LHX4, LILRA2, LILRA4, LILRB3, LIMCH1, LINGO2, LLGL1, LMBRD2, LNPEP, LNX1, LOXHD1, LRCH2, LRCH3, LRCH4, LRFN2, LRFN4, LRFN5, LRIF1, LRIG1, LRMDA, LRP1B, LRP2, LRP5, LRR1, LRRC15, LRRC23, LRRC30, LRRC37A3, LRRC4C, LRRC8B, LRRC8E, LRRIQ1, LRRN4, LRRTM4, LRTM3, LSG1, LSM10, LTAP1, LY75-CD302, LY9, LYNX1, M1AP, MACROD2, MADCAM1, MAEL, MAGEA6, MAGI1, MAGI2, MALL, MAMDC4, MAN2A1, MANSC1, MAOB, MAP1A, MAP2, MAP2K5, MAP3K6, MAP4, MAP4K2, MAP6, MAPKBP1, MARCHF10, MARCHF5, MARCHF8, MARCHF9, MARK2, MARK3, MASTL, MATK, MBD3, MBD5, MBP, MBTPS1, MCF2L2, MCIDAS, MCTP2, MDFI, MDGA2, MECP2, MED12, MED13, MEF2A, MEF2C, MEIS1, MEN1, MEOX2, METAP1, MEX3D, MFAP3, MGA, MGAM, MGAT5B, MIA2, MIB2, MIDEAS, MIDN, MINAR1, MIP, MKNK1, MKNK2, MLIP, MLLT6, MMAA, MMP16, MMP2, MMP9, MMRN1, MN1, MOK, MON1B, MORC1, MORN1, MPP3, MPZL2, MRAP2, MRGPRX1, MRGPRX3, MRGPRX4, MRI1, MROH2B, MRPL54, MS4A10, MS4A14, MS4A2, MSANTD4, MSR1, MTA3, MTCH2, MTCL2, MTF2, MTMR14, MTX3, MUC12, MUC16, MUC19, MUC2, MUC4, MUC5B, MUTYH, MYC, MYCBPAP, MYCL, MYCN, MYH1, MYH11, MYH14, MYH6, MYH7, MYLK, MYLK3, MYO10, MYO15A, MYO1A, MYO1F, MYOCD, MYOM3, MYT1L, N4BP2L2, NAA11, NAA25, NAAA, NACAD, NAE1, NAGA, NAIF1, NALF1, NARS1, NAXD, NBEA, NBN, NBPF20, NBPF3, NCAM1, NCAM2, NCAPG2, NCAPH, NCF1, NCKAP5, NCOA3, NDNF, NDOR1, NDST3, NDST4, NEB, NECTIN1, NEDD9, NEK6, NEK7, NETO1, NEURL4, NFATC2, NHLRC4, NHSL1, NIBAN3, NIFK, NINJ2, NISCH, NKD2, NLGN4X, NLK, NLRP14, NMUR1, NNMT, NNT, NOD1, NOL12, NOL6, NPAS2, NPAS4, NPC1L1, NPFFR1, NPFFR2, NPIPB11, NPIPB15, NPR1, NPY4R, NR1I2, NR2E1, NR2F6, NR4A2, NR4A3, NRAS, NRXN1, NRXN3, NSD2, NSUN2, NT5C3A, NT5M, NTN4, NUCKS1, NUDT7, NUDT9, NUP188, NUP210L, NUP58, NUTM2F, NWD2, NYAP1, NYNRIN, OAF, OBSCN, OCRL, ODAD1, ODF2, OLFM1, OLIG2, OPA1, OPA3, OPCML, OPLAH, OPRM1, OR10A6, OR11H1, OR13C9, OR1L8, OR1N1, OR1S1, OR2A2, OR2AG2, OR2G2, OR2M7, OR2S2, OR4C16, OR4K1, OR4X1, OR51A7, OR51I1, OR52E4, OR52H1, OR56A4, OR5A2, OR5B2, OR5D18, OR5H15, OR5K3, OR6C76, OR7C2, OR7G3, OR8A1, OR8B2, OR8H1, OR8H2, OR8J1, OR8J3, OR9A4, OSGEP, OTUD4, OTX1, OVOL2, P2RX2, PABPC3, PACS1, PACSIN3, PAH, PALMD, PANX2, PARD3, PARD6B, PARP11, PARP12, PARP14, PARP9, PAX2, PAX4, PC, PCCA, PCDH15, PCDH7, PCDHA11, PCDHA4, PCDHA5, PCDHA6, PCDHA7, PCDHA8, PCDHA9, PCDHAC1, PCDHB11, PCDHB5, PCDHB7, PCDHGA11, PCDHGA2, PCLO, PCNT, PCSK7, PCYT2, PDE10A, PDE1A, PDE4A, PDE6A, PDGFA, PDGFC, PDHA2, PDIA2, PDILT, PDLIM3, PDPN, PDS5B, PDXDC1, PEAK1, PEAR1, PEG3, PELP1, PES1, PEX1, PEX5L, PFAS, PFKP, PGAP6, PGGHG, PGK2, PGM2L1, PGP, PHF2, PHOX2A, PHPT1, PHRF1, PIAS4, PIEZO2, PIF1, PIGR, PIK3CG, PIK3R5, PINLYP, PITPNM1, PKD1, PKD1L2, PKD2L1, PKHD1, PKLR, PLA2G4F, PLCB1, PLCB4, PLCL2, PLCZ1, PLD1, PLEC, PLEKHA2, PLEKHA4, PLEKHA8, PLEKHF1, PLEKHG2, PLEKHG5, PLEKHM3, PLG, PLPP2, PLVAP, PLXDC2, PLXNA2, PLXNB2, PLXND1, PMEL, PNPLA6, PNPLA7, PODN, POFUT2, POLA1, POLR1B, POLR2A, POLR2E, POM121L12, POPDC3, POTEC, POTEF, POTEG, POTEI, POTEJ, POU2AF3, PPAN-P2RY11, PPAT, PPFIA1, PPFIA2, PPFIA3, PPFIBP1, PPIL2, PPM1G, PPP1R13L, PPP1R2, PPP1R26, PPP1R3F, PPP1R3G, PPP3CB, PPP4R3A, PRAG1, PRAMEF14, PRB1, PRB2, PRB3, PRB4, PRC1, PRDM13, PRDM15, PREX1, PRKAG1, PRKCG, PRMT7, PRORP, PRP4K, PRPH2, PRPSAP1, PRR12, PRR16, PRR23C, PRR23E, PRR30, PRRC1, PRRG2, PRSS41, PRUNE2, PSG6, PSG8, PSMA2, PSMC5, PSMD2, PSMD3, PSMD9, PSMG1, PTBP1, PTCH1, PTDSS2, PTGDR2, PTGER3, PTGIS, PTH, PTHLH, PTPA, PTPN11, PTPN4, PTPRD, PTPRE, PTPRJ, PTPRN, PWWP2A, QSER1, QSOX1, R3HDM2, R3HDM4, RAB26, RAB44, RABEP2, RABL6, RAD1, RALGAPA1, RALYL, RANBP1, RANBP17, RANBP2, RAPGEF2, RAPGEF6, RASAL1, RASAL2, RASGEF1A, RASGRP2, RASIP1, RASSF5, RBFOX1, RBFOX3, RBM20, RBM5, RBM6, RBP3, RCBTB1, RCN3, RDH13, RDX, RELN, RERE, REST, REV3L, RFPL2, RFPL4A, RFX2, RGMA, RGPD1, RGPD4, RGR, RGS21, RGS4, RGS6, RHOBTB1, RHOBTB2, RHPN2, RILP, RIMS1, RIOX2, RIPOR1, RLF, RNF126, RNF14, RNF144A, RNF150, RNF166, RNF17, RNF180, RNF40, RNFT1, ROBO1, ROBO2, ROCK1, ROCK2, ROR2, RORC, ROS1, RP1, RP1L1, RPA1, RPAP2, RPGRIP1L, RPH3AL, RPL10L, RPL13, RPL3L, RPS15, RPTN, RREB1, RRP12, RSPH10B2, RSPH3, RTCA, RTEL1, RTTN, RUFY3, RUFY4, RUNX2, RXFP1, RXRA, RXRG, RYR1, RYR3, SAFB, SAMM50, SAP130, SAXO6, SCEL, SCG2, SCN10A, SCN2A, SCN2B, SCN3A, SCN5A, SCN7A, SCN9A, SCP2, SCRN2, SCUBE1, SDHC, SDK1, SDK2, SDR16C5, SEC14L6, SEC16A, SELE, SEMA3E, SEMA3G, SEMA4B, SEMA5B, SEPTIN8, SEPTIN9, SERINC5, SERPINB2, SERPINB3, SERPINF1, SETBP1, SETSIP, SETX, SF3A1, SF3A2, SF3B2, SFMBT2, SFSWAP, SFTPA1, SGMS1, SGSM2, SH2B3, SH2D3C, SH2D7, SH3BP1, SH3BP4, SH3BP5, SH3KBP1, SH3TC2, SHANK1, SHANK2, SHANK3, SHROOM1, SHROOM3, SHROOM4, SIDT2, SIGLEC1, SIK1, SIK3, SINHCAF, SKAP1, SKP2, SLC11A1, SLC12A5, SLC14A1, SLC17A8, SLC19A3, SLC1A7, SLC22A1, SLC22A11, SLC22A2, SLC22A6, SLC25A21, SLC25A46, SLC26A6, SLC27A2, SLC28A1, SLC29A4, SLC2A10, SLC2A12, SLC2A14, SLC30A1, SLC34A2, SLC34A3, SLC35A2, SLC35B4, SLC35D1, SLC35D4, SLC35F5, SLC35G3, SLC36A1, SLC38A5, SLC39A10, SLC39A11, SLC39A12, SLC39A2, SLC39A5, SLC41A1, SLC45A2, SLC4A2, SLC4A5, SLC67A2, SLC6A15, SLC6A2, SLC6A20, SLC6A5, SLC7A10, SLC7A14, SLC7A4, SLC7A7, SLC9A1, SLC9A8, SLC9C2, SLCO1C1, SLCO5A1, SLFN12, SLFN12L, SLFN5, SLIT2, SLITRK1, SLITRK3, SLK, SLMAP, SMC2, SMCHD1, SMCO3, SMG5, SMG6, SMG7, SMIM29, SMKR1, SMN1, SMPD3, SMR3B, SMTN, SNCAIP, SND1, SNED1, SNTG1, SNTG2, SNX27, SNX31, SORL1, SOS2, SOX10, SOX2, SOX6, SPAG5, SPAG6, SPAG7, SPAM1, SPART, SPATA18, SPATA31E1, SPATA7, SPCS1, SPEF2, SPEG, SPEN, SPHKAP, SPICE1, SPINK4, SPOCD1, SPOCK3, SPPL2C, SPSB1, SPSB4, SPTAN1, SPTB, SPTBN1, SPTBN5, SPTLC3, SRCAP, SRCIN1, SRFBP1, SRP68, SRRD, SRRM2, SSBP2, SSH1, SSR4, ST3GAL3, ST3GAL5, ST6GALNAC6, STAB1, STAB2, STAMBPL1, STAP1, STARD8, STAT5A, STAT6, STK39, STKLD1, STOML2, STOML3, STON1-GTF2A1L, STS, STX4, SUFU, SUPT5H, SUSD2, SUSD3, SUZ12, SV2B, SVEP1, SVOP, SYDE1, SYNE1, SYNE4, SYT12, SYTL3, SYTL4, SZT2, TAB1, TAC3, TAF1L, TAF6, TAF6L, TAF9, TAGAP, TAS1R3, TAS2R38, TBC1D1, TBC1D22A, TBC1D23, TBC1D32, TBCD, TBX19, TBX6, TCEA1, TCEA2, TCF3, TCTN2, TDRD1, TDRD9, TDRKH, TEAD4, TECPR2, TENM3, TERF1, TERF2, TEX101, TEX15, TF, TFAP2B, TFCP2, TFR2, TFRC, TGFB2, TGFBR3L, TGIF2LX, THAP3, THBS1, THEMIS, THOC2, THOC6, THOP1, THRAP3, THSD4, THUMPD2, TIA1, TIAM1, TIAM2, TIMELESS, TIMMDC1, TINAGL1, TLCD3B, TLE1, TLR2, TLR4, TLR6, TLR9, TM4SF5, TMC1, TMC2, TMCC2, TMCO4, TMEFF2, TMEM115, TMEM120A, TMEM131, TMEM131L, TMEM132D, TMEM154, TMEM179, TMEM181, TMEM184C, TMEM225B, TMEM234, TMEM245, TMEM39B, TMEM44, TMEM63C, TMEM79, TMEM80, TMEM94, TMIGD3, TMPRSS15, TMPRSS6, TMX1, TMX4, TNFRSF1A, TNFSF8, TNK2, TNNT2, TNRC6A, TNS3, TOP2A, TOP3B, TOPAZ1, TOPBP1, TOX3, TP53INP1, TP63, TP73, TPSG1, TPTE, TRAF3IP2, TRAIP, TRAK1, TRAPPC10, TRAPPC6A, TRDN, TRHDE, TRHR, TRIB2, TRIM16, TRIM2, TRIM24, TRIM42, TRIM51, TRIM9, TRIO, TRIOBP, TRMU, TRPM1, TRPM2, TRPM4, TRPM8, TRRAP, TSEN2, TSHZ3, TSKS, TSNARE1, TSPOAP1, TSSK2, TSTD3P, TTBK1, TTC22, TTC3, TTLL1, TTLL12, TTN, TTPA, TTYH3, TUBAL3, TUBGCP3, TUBGCP4, TXNL1, TXNRD1, TXNRD2, TYK2, TYMS, TYR, TYW1, U2AF1, U2SURP, UBA7, UBASH3B, UBE3B, UBE4B, UBFD1, UBR1, UCN3, UFL1, UGGT2, UGT1A5, UGT2B10, UGT2B4, UGT2B7, UNC13B, UNC13C, UNC5B, UNC5CL, UNC79, UNC80, UNC93B1, UPK1A, UQCRB, URB1, URGCP, UROC1, USH2A, USP13, USP21, USP26, USP28, USP6NL, USP7, USP8, UTRN, UTY, VAPA, VASN, VAT1, VAV1, VCAM1, VDAC3, VDR, VEZT, VIPR1, VPS13B, VPS18, VPS29, VPS51, VPS53, VPS72, VRTN, VTI1B, VWA3A, VWA3B, VWDE, VWF, VXN, WASHC5, WDR11, WDR17, WDR27, WDR31, WDR6, WDR64, WDR7, WDR75, WDR81, WDR83, WDR86, WDR87, WDR90, WHAMM, WIPF1, WIPF3, WNK1, WNT10A, WNT5A, WRNIP1, WT1, WWC2, WWP2, XAB2, XIRP1, XIRP2, XKR6, XPC, XRCC4, XYLT1, YAF2, YJU2, ZAN, ZBTB24, ZBTB38, ZBTB44, ZBTB47, ZBTB8B, ZC3H18, ZC3HAV1, ZC4H2, ZCCHC4, ZCCHC7, ZDHHC14, ZDHHC23, ZFAT, ZFHX4, ZFP36L2, ZFP64, ZFR2, ZFX, ZFYVE16, ZFYVE26, ZGRF1, ZHX2, ZHX3, ZIC4, ZKSCAN2, ZKSCAN8, ZMAT1, ZMYM1, ZMYND8, ZNF106, ZNF136, ZNF17, ZNF208, ZNF211, ZNF213, ZNF219, ZNF224, ZNF235, ZNF257, ZNF268, ZNF3, ZNF316, ZNF333, ZNF354C, ZNF404, ZNF423, ZNF454, ZNF467, ZNF468, ZNF469, ZNF479, ZNF521, ZNF536, ZNF541, ZNF568, ZNF585A, ZNF598, ZNF599, ZNF600, ZNF618, ZNF625, ZNF658, ZNF682, ZNF69, ZNF708, ZNF716, ZNF727, ZNF729, ZNF740, ZNF763, ZNF765, ZNF773, ZNF783, ZNF787, ZNF793, ZNF804A, ZNF816, ZNF827, ZNF831, ZNF837, ZNF852, ZNF99, ZNFX1, ZP4, ZSWIM3, ZWILCH, ZZEF1
